Gene lists read by software from the paper's tables and supplementary files (Rummagene). Names were converted to human gene symbols, whatever the organism studied; row order is not kept.

Genes (2069): HSPA13, EEF1G, CCDC50, YAP1, ATP2B4, CARS1, FECH, PIP4K2C, OCIAD2, SRSF7, MED29, SRPRA, MGAT2, OXA1L, FADS1, GLMN, LGALS3BP, PPT1, MYO1C, BYSL, GFER, COIL, PSME1, CCDC25, RRP15, OXNAD1, KIF22, LRSAM1, PRDX3, DECR2, PFDN5, CMBL, IRF2BP1, TRIM25, ATP2C1, SSU72, ERAL1, ALDH3A2, CD59, SYNE2, ENOPH1, ATP1B3, SEL1L, FOXK1, CDC27, MBOAT7, VAPB, SPCS3, VAC14, HLA-B, CTDP1, ITGAV, FSCN1, TIMM50, NUP50, COPG1, THEM4, SCD, QRICH1, SH2D4A, MRPL40, TAP2, CEBPB, NOP56, CARM1, MSH2, EBP, TATDN1, ZMYND8, SIGMAR1, SLC25A5, RAD23B, LMAN2, DCTN4, GSN, MOCOS, MYO1B, CTSC, KIF3A, WASHC5, ALDOA, PTP4A1, TMEM209, PRKAA1, MRPL23, SCAF4, EIF3E, SMC5, GFM1, DHX15, ISG15, CCNL1, TTLL12, MSLN, GFUS, AKAP13, PFDN1, PAICS, BRAP, CCNH, RABL6, MIX23, FHL2, NSA2, GTF2E2, EIF5, CDC40, EPB41L1, MZT2A, WDR11, VAV2, RPL21, TMEM205, SYNPO, CDK11B, MMGT1, ARHGAP18, KHSRP, LARP4, CLPTM1L, RPS6KA1, PFDN2, UQCRH, NDUFS8, PLAA, VPS39, PIH1D1, U2AF1, CCAR2, ACTA1, ATP6V1C1, ANAPC7, TRMT10C, OPA1, RFC5, CBR1, CRLF3, COPB2, PARK7, GLS, RBM28, CDA, TUBA1B, SEC13, DDX42, PCNP, DNAAF5, TRUB1, EXOSC2, NT5E, PDHA2, EPHA2, SRP54, KAT7, UBAP2, POLR2C, EIF1B, MAGOHB, RBM10, ISOC2, FLOT1, CAT, YIF1B, HSPA6, CUL4B, INTS4, ACAP2, RAP1B, EIF4G2, UBTF, SSR1, ACSL3, ADAM15, PCYT1A, MKI67, HACD3, CPNE3, SDF4, PSMB5, SLC30A1, TBCC, DDX39B, TM4SF1, PRSS23, RNMT, INCENP, CUL5, KRI1, POLR1B, CLCC1, ILKAP, CPT1A, SEC24B, RBM39, THEM6, UBAP2L, KIF2C, SRSF10, H1-5, EIF5B, TCEA1, DDX17, ECI1, LYN, CDK5RAP2, RPL10A, FAM162A, BUD31, CMTR1, SPCS1, LUZP1, NUP107, MYOF, DCTN1, ATP5PF, SAFB2, RHOA, ABR, PTK2, GPHN, RSL1D1, VAMP3, MTIF2, SRGAP2, WDR13, GNPDA1, NHP2, TKT, PRCP, SRSF5, DAG1, CCDC137, DHODH, PPP3R1, NOP53, PRRC2B, FAM3C, MARCKSL1, MAL2, NOP10, PFDN6, DCPS, PSMC5, ARFIP1, RPL18A, SLC25A10, HSPBP1, NUDT5, SLC7A5, COPS8, NARS2, EPB41, PICALM, CAND1, QDPR, PSMD7, PRPF40A, TSN, RAB5B, MYDGF, RPS29, ATP2B1, SLC25A11, NMD3, SMS, IARS2, COL6A1, DNAJB11, KTN1, TMEM87A, ATAD3B, CDC37, MRPS18A, BRD2, SRM, TTC38, GSS, S100A16, APOB, NIF3L1, BORCS6, HM13, INTS1, TOP2B, PSMG4, TBL1XR1, CHMP2A, RRBP1, ABCB7, GLUD2, SMG8, TMED4, BAZ1A, XPC, CMPK1, SCAF11, TFCP2L1, TLN1, IVD, SBNO1, ANXA11, PVR, PPFIA1, TPD52, DHRS4, DERL1, PQBP1, ATG3, ABCC3, PSMB4, GNG12, ARPC5L, SRSF2, ANXA6, ATXN10, PIP4P1, RIOK2, ARFGAP2, TRAF2, MLST8, LRRC59, VAMP8, GINS4, WRNIP1, MTHFS, CTSB, TTC33, MRPS35, RAB1B, EIF3F, ATL2, TJP1, SNX9, PRMT3, ARHGEF16, PWP1, GNG10, EPN1, FARSA, LLGL1, SFXN3, PSMA7, DLD, TASOR, ABCF3, ACSL4, CIAPIN1, PURB, UQCR10, RTN3, SH3BGRL, MBLAC2, ATP5MF, DLG3, KIF23, NUP98, MPHOSPH10, HNMT, STAT5A, DIS3, MOB1A, YARS1, DHX37, SLC25A20, VRK1, COPS4, ATXN2L, POP4, TRAPPC3, APMAP, TRMT13, RRAS, MYCBP2, PANK4, PRDX5, CPS1, CYP20A1, RCN1, BLVRB, CIRBP, HPDL, RFC2, ZNF346, HMG20B, NUDCD1, UROD, GRPEL1, OLR1, EPPK1, EZR, C12orf57, TDP2, PFKL, TBL3, EIF3K, MCM2, M6PR, BASP1, CCNT1, GLG1, DDX55, DPF2, PSMG1, PAFAH1B2, UPF3B, HNRNPLL, GLYR1, PGM1, ACAT2, LSM14B, GSTT1, ATP2A2, CDKN2A, CCDC59, APPL1, SMARCD2, OARD1, SNRPB, RPL4, LAMP2, IPO5, NDUFS7, H2AX, POLR3D, C4BPB, RANBP1, WASHC2C, COPZ1, GNL3L, NUMB, LARS1, HNRNPA2B1, SOWAHC, SLC25A24, LDHB, DUSP3, ADO, PACSIN3, SRPK2, CCDC86, SLC39A10, SEC63, COX5B, RSF1, YTHDF2, PELO, IFI30, RBBP9, FYCO1, CHCHD3, GAPDH, MAK16, XRCC5, ATP5F1A, AKAP12, ECHS1, ZC3H13, THYN1, EIF3L, TKFC, NCAPD2, UBE2G2, TSLIG3A, SLU7, STAG1, RPL31, LAMB1, IWS1, HSP90B1, LAS1L, MARK3, SLK, SDE2, ANAPC4, RALY, FANCI, EXOSC5, QKI, YWHAE, NNMT, SLC25A12, KRT18, PNPT1, SOD1, LEO1, INTS2, YIPF5, XPO6, ATP6V1D, ANO10, HEXB, UTP6, RRP12, EIF1AD, RAD21, GBF1, NUP54, FKBP10, GBA1, CDCA5, PSAT1, GAMT, PUM3, CDK1, PTK6, TMA16, BZW2, MRPS9, SLC27A3, COLGALT1, SUPT5H, MCMBP, EHBP1L1, FKBP15, DNTTIP2, ANXA5, TNPO1, DHRS7B, RPL23A, KLF5, COG2, CNOT3, NQO2, TOR1A, NCAPG2, RPS13, PSMD14, NIPA1, AP3D1, EZH2, MTA1, SORBS3, LRPPRC, INPPL1, PHLDB2, GLB1, PON2, RAB10, GFPT1, BABAM1, ERLEC1, TSFM, PDE3A, SP1, GPATCH8, NFX1, C8orf33, YIF1A, NHLRC2, PLOD3, COPA, AACS, ACAA1, NDUFB8, RTCA, FLYWCH2, MRPS23, HPCAL1, PARP2, WDR76, CDKN2AIP, CHCHD1, GIT1, HSDL2, RDH13, ITGB4, KPNA2, SRSF1, NUP188, CNOT12, ZMPSTE24, FASTKD4, VPS25, USO1, PIGT, RBBP7, VPS53, PHF5A, NELFCD, OSBPL9, ATG4B, RPS17, ADI1, ACSL5, YTHDF3, RCL1, MRPS2, GOT1, GMPPA, RBBP5, CSTF2T, DDX41, LAMB3, MPST, LETM1, CTSA, PCYOX1, KLHDC4, SF3B2, NASP, HTATSF1, RIDA, ETFB, APP, POLDIP2, AFG2A, RPS23, FN3KRP, SLC7A11, XPO7, ITGA6, PALLD, NDUFAF3, MIA3, CEP170, AP2B1, RASA1, TRRAP, SMPD4, HSP90AA1, DBR1, SF3B6, USP10, MAP2K1, NDUFB10, HACL2, CIAO1, LANCL2, IQGAP3, ENO1, RAB35, SMN1, SEC61B, ADRM1, SMARCA1, MACROH2A2, ARHGEF1, MCTS1, DDX24, LRRFIP2, IRS2, LZTFL1, SNX5, PLIN3, CTCF, CSK, RPL6, FAM107B, NUSAP1, RNF113A, NOP9, FAF2, CORO1B, HTATIP2, TMCO1, SNAPIN, UQCC2, AK1, VDAC2, VAMP7, EHD1, ZW10, ITPR3, NACA, RUVBL2, ATG7, LMAN1, THBS4, DIAPH2, CRYZ, SIRT5, LIG1, U2SURP, HDDC3, PDS5A, IPO7, NELFB, NAE1, ARHGDIA, DMBT1, PRPS1, DYRK1A, COX11, RAB6A, POLR2I, SLC25A22, DOCK7, GSTM3, NEDD4, PAK1IP1, CYTH4, TIPRL, HUWE1, GALNT2, GPKOW, PPP2R2D, GPATCH11, ODR4, METTL3, TCOF1, FAS, MRPL47, FKBP11, BLVRA, CYFIP1, MAP2K6, RRP36, PKN2, ENOSF1, PDXK, SLTM, PSMG2, DDAH2, PSIP1, CTTN, LPCAT1, ANXA7, ATP5F1C, FOSL2, RRM2, NDUFB1, VWA8, CUL2, FERMT1, TNPO3, NDUFA2, MAPK1, LSM2, GRHPR, SIN3A, ASRGL1, TP53BP1, RAB5C, NUDT9, TMEM11, SSB, API5, SCARB2, YKT6, SNRPE, CRIP1, C17orf75, PTRH1, MRPL19, NFIC, OSBPL10, TBCD, RTF1, EIF4EBP1, PAIP1, KIF5B, STOML2, SUZ12, DDX21, TXNDC17, POLDIP3, RDX, GTF2F2, GPATCH4, HNRNPR, PGAM1, FLNB, ARF3, DIP2B, RBM33, NUP153, ANKLE2, APOO, TPP2, MOV10, SMNDC1, DUS2, MID1, SNX2, SVIL, SND1, CD2BP2, GPT2, SCAMP4, MANF, HERC4, MED1, RANBP2, CSE1L, KIFBP, NSF, OSBP, SLC4A1AP, RPL9, ACADS, VPS51, EMG1, FTH1, RPS9, RAP1GDS1, TXN, COL7A1, BOLA2, SETSIP, DNAJA3, ERP29, SUCLA2, NUDCD2, TOR1B, SYTL4, CAD, DYNLT1, COA7, ENO2, SPTAN1, ATAD1, WDR75, TMOD3, EIF3I, PDIA5, NFU1, KPNB1, PPL, LSM14A, NUBP1, NDC1, RPLP1, SARS2, PLS3, GCHFR, HMGCL, NIPSNAP1, SDAD1, CDV3, SERPINB6, HLA-C, CNIH1, NSUN5, MCM3, RPL5, ZNF622, MTA2, TP53I3, GNAI1, SRI, UBA2, TRIM29, APOOL, STK26, HEATR3, PYHIN1, LMNB1, NDUFS4, AHCY, PPIF, CCDC6, HNRNPL, TIMM13, ACACB, GBE1, ARHGAP17, NIPBL, EIF2A, GYS1, RHOT1, AP1M1, UCK2, RAB2B, PTMA, GEMIN4, EIF4H, HSPG2, RAMAC, STXBP1, GTF2F1, ALG2, EXOSC9, WDR77, EMD, ACSF3, CAST, AATF, SEC61A1, ALDH5A1, CNPY3, BCCIP, SP100, MFN2, AAMP, NONO, TIMM29, UTP23, DNAJC8, PEX19, TFIP11, ASCC3, DIABLO, TPM2, ERCC4, YTHDF1, KRAS, B4GAT1, FLII, RXRB, AFDN, CMSS1, STX4, BAG4, TMED9, AP1G1, QTRT1, CSTF2, TRIM16, MRPL15, PRPF39, FAM120A, SYPL1, GNAS, ZFYVE16, EIF3CL, RPS15A, SPRYD4, TOMM34, SRSF4, PPID, CDK9, PEPD, MRPL41, RACK1, SRA1, EXOC6, ARL8A, REEP5, CUL1, ARHGEF2, SMU1, RPS6, TM9SF3, MYG1, RAB8B, C12orf43, NCEH1, MDH1, RAD23A, IPO11, NBAS, LPCAT3, PPP6C, TRIP12, ATP13A1, FKBP8, STIP1, ZNF740, EEA1, ACTN4, COQ8B, MRPL21, CPOX, SMYD5, EIF2B1, THOC5, PPME1, ATPAF2, MARK2, CLASP2, PRKAB1, ENSA, PPIA, RHOT2, GPHRA, STX5, EPHB4, PURA, MAN1B1, ERMP1, RNASET2, ZNRD2, PDP1, PRP4K, CASP7, PRUNE1, TACO1, RBM17, PSMA1, RPL7A, DECR1, CIAO2B, KATNB1, BOD1L1, SLC16A3, PPIE, ACAA2, DLST, DHCR7, TSPAN6, CASP3, FKBP4, ORC3, CETN2, CRKL, RPN1, CHMP1B, COMP, ARIH2, RBM26, PITRM1, MIEN1, GCSH, GNB1, EIF2S2, SLC16A1, ATP5MK, PPP1R14B, SDHA, BOLA3, PSMA5, SERPINB3, YWHAH, SF3A3, REPIN1, FAHD2A, ACP2, ELMO2, SCML2, POLR1G, ELOF1, UCHL3, SDF2L1, DHRS1, EEF1B2, POLR3A, UBL7, PWP2, MAPK14, ZC3HAV1, PHF6, BAG5, GDF15, PDIA3, AQR, SEC23A, NME1, MRPS26, CWC15, RAE1, PIK3R4, ESYT1, AHCTF1, UQCRB, MTRR, ATP1A1, UFD1, PRPSAP1, ALDOB, EFHD1, NENF, PRDX1, GBP1, PPHLN1, COX20, PXN, ELOVL1, CDK2, MAT2B, SF3B5, MYO1E, CAB39, BCLAF1, MRPL37, ZC3H14, SUPT16H, SNRPA1, SLC35F2, PPP1R13L, TRAP1, SUMF2, MEMO1, NOMO1, GGCX, RTRAF, POLR2A, PEX3, NAA30, PHKA1, FKBP2, PSMD3, PSMD4, RRP1B, BCKDK, HARS2, SYMPK, TPP1, TMEM245, TBL1X, PMS2, PA2G4, TOMM6, RPA2, CDC42EP4, SNX3, BABAM2, MRPL27, KYNU, RPL23, S100A6, SNU13, IFITM3, GALK2, SCO2, USP8, NCAPD3, GOLIM4, ATR, DUS3L, ABCD3, SCAMP3, ITPRID2, CHCHD5, ACAD8, MMUT, PAWR, CRBN, HEXA, NPEPPS, WDR5, TRMT5, STOM, PLCD3, ERP44, LAMTOR1, TBC1D15, DDX5, DPP3, EEF2, NPTN, SMCHD1, CMAS, SERBP1, ACOT9, SLC38A5, ROCK1, RBM34, PPM1G, CBR3, DPY19L1, SLC29A1, COG3, PRPF3, DNASE2, NDUFS1, UBA1, DSTN, CZIB, SNRPD2, VWA5A, LMO7, ERLIN2, U2AF2, AARS2, GRN, PGM3, SAMHD1, RPL27, PMM2, EXOC2, DNAJC21, ATP6V0A1, MED22, PUM1, BANF1, AMPD2, KIF4A, DCK, RAB14, CORO7, NXF1, VCPIP1, SPCS2, GSPT1, TEAD1, NCK1, PTRH2, PPP1CB, RNGTT, IDH1, ATP7A, DCTN3, FHL1, PDS5B, CAPN1, STXBP2, CCDC93, UBQLN1, TIAL1, HMGN5, RCC2, RUVBL1, TOMM22, TMEM181, NAA25, PSMA2, GOLGA2, MCM6, DUT, AIMP1, CNOT9, DNAJB1, SCRN2, POLE, POLD3, ELAC2, KIFC1, FTL, UTP15, VBP1, DDOST, CCDC43, STAM, LSM12, CAPN2, MCU, DSN1, AGO2, MLEC, NDUFAB1, DCPH1, ERCC5, PLSCR1, PATL1, DCAF13, DNM2, RAB9A, CD109, H1-4, SAFB, ALDH16A1, MFAP1, ANKRD28, DRG1, MRPL39, SCFD1, LUC7L, WDR18, GIPC1, GADD45GIP1, TFPI, TIMM8A, INF2, TAPBP, LAMTOR5, TUBGCP2, PAPSS2, CPSF3, TACC2, ZNF787, CXADR, IGF1R, CD46, PPCS, ACSF2, NOL10, MRPS7, MRPL14, ACTB, NUDT19, SUN2, STRN, CHML, CNOT2, MYCBP, TSEN2, EEFSEC, RAP2C, RPS2, IDI1, AGFG1, PPP1CA, EWSR1, ARPC1B, GTPBP2, DHX36, GABPA, RPL36AL, COX5A, RPL10L, FN1, PAFAH1B1, TUBGCP3, LONP1, CNDP2, PTCD3, TXNRD2, COTL1, CD99, HLA-A, PRKAR2A, PPP6R3, LYPLA2, RPL12, CDK13, CSTB, UBFD1, RAP2B, MVD, TFB2M, NDUFB7, BAG2, TUBB8, PAK1, BZW1, PLEC, TIMM10, XAB2, RPS8, NQO1, CD58, MAD2L1, RREB1, PLS1, LMNB2, STAU1, TNFAIP8, SERINC1, RAN, CDC42BPB, TAX1BP3, RPL3L, VDAC1, UTRN, CLTB, SMARCE1, INTS3, QNG1, CACYBP, ALDH6A1, KXD1, MRPL4, MRPS25, PTPN11, RAB11FIP1, NOL9, PRXL2A, HSPH1, DUSP11, PDHX, MRPS34, PAFAH1B3, SNX1, DDX6, PSMD6, MDC1, TIMM10B, ICAM1, MCAT, GATAD2A, DAZAP1, OGFOD1, IRF3, SIRT1, UBA3, DCXR, CUTA, BCAR3, ARPP19, POGZ, PLP2, TK1, RNPS1, PKM, MAP2K2, GIT2, DDI2, MYO19, ATP6V0D1, EFEMP1, ATP6V1H, NOL3, LNPEP, BCKDHA, PTRHD1, CTBP1, RAB1A, PITHD1, YWHAZ, MRPS6, POLR2H, RPS27, VIM, SUPV3L1, RCC1L, FAM91A1, CHTF18, LRP8, GFM2, CC2D1A, RNF114, RTF2, PYCR3, WDR70, SEH1L, MRPL51, TGOLN2, RBMX, PLCG1, FBXO22, PRIM2, UBE2V2, EXOSC10, TERF2IP, LRPAP1, MESD, USP47, COL5A1, HIF1AN, CTNNA2, CCT8, PCID2, SUMO1, CTSL, TBCA, TMX3, MRPL10, TNIP1, PAPOLA, COPS7A, BLMH, VMP1, VASP, MDH2, HCFC1, GGCT, ADK, SGPL1, PRKACB, MPHOSPH8, CAVIN1, PPP1R11, JAGN1, HSPB1, COPG2, CD44, MRPL13, RPS19BP1, CCDC22, PPP1R10, TNFAIP2, HBS1L, FMR1, YME1L1, LTA4H, PRPF8, PYGM, QSOX2, NEMF, MCM4, RIOX1, NPM1, MRPL22, MAN2A1, BRD3, NIPSNAP3A, QSOX1, LRCH1, NGDN, GCLM, KIF21A, XPO4, TTC9C, CASP1, RPL38, TAF15, RP2, NFS1, INTS6, PPP1R7, ACYP1, H4C1, PCM1, DSP, MACROD1, BCAS2, PTGES3, AIFM2, CRELD2, CCDC124, ZYX, HK2, NELFE, RIOK3, SF3B1, TEX10, ACADVL, ERC1, SH3BGRL3, RPS7, RARS1, IFT25, PPM1B, AHNAK2, DRG2, TOMM70, PML, PRDX6, TOM1, F11R, ECE1, CHRAC1, CTPS2, EHMT2, KLC2, BAG6, CAPNS1, PDCD6IP, DDRGK1, PHLDA2, TXNDC12, PRPF38A, NUP214, ACOX1, TES, EIF6, NT5C3A, CKAP5, SH3GLB2, VTA1, ITPK1, SPATS2, LRWD1, SUGT1, SLC12A6, GNAI2, ARCN1, RCN2, TUBA1C, RAB8A, FH, FASN, ATP6V1B1, NAA16, PSEN1, DNAJC9, HSPA1B, ZNF638, HSPA14, POP1, ANP32A, ALDH2, PPP1R8, RAB3GAP1, PYCR2, RABGAP1, PSMC4, ARFRP1, SMOC1, DHX8, PABPC4, HTRA1, TP53RK, WDR36, HNRNPDL, CHAMP1, PDE12, RAD1, UFSP2, MMAB, CHMP4B, RANBP9, FCF1, EIF2D, NDUFA6, CHD4, SLC27A4, PNPO, NRAS, CBFB, RFC4, NIPSNAP2, NFYA, CEP43, TRIAP1, HNRNPA3, LTN1, SNRPD3, DCUN1D5, GTF3C2, SRPRB, SMARCA4, HADH, TSNAX, DYNLL1, NDUFA12, POM121C, NIFK, CNN2, SMARCC1, NELFA, TOX4, RPS11, LMNA, TSEN34, IFRD1, EHD4, RCOR1, VTI1B, RPL7, NBEA, ADGRE2, DPYSL2, LGALS1, PFKFB2, AP2M1, EEF1A2, PSME3, PRKAG1, DNAJC19, PTMS, MRPL18, LYRM4, CBX1, MRPL58, NUDCD3, THUMPD3, CRIP2, CISD2, PSMB1, AP3M1, NAPA, HNRNPAB, C15orf40, STRBP, SCARB1, DNM1L, NAMPT, NDUFA9, PSAP, GLA, BLOC1S3, GAR1, MFN1, LGALS3, BTF3L4, PRDX2, COMMD9, SH3GL1, SOD2, SLC7A2, ARL3, RAB11FIP5, CNTN1, DNAJC11, PRIM1, CHAC2, SLC44A1, TRMT6, KDM3B, MPG, EDF1, COA4, ACTN1, PRRC2C, TPM3, GET4, PKN1, NUCKS1, MTX1, PDIA4, RBBP4, PDLIM7, USP7, PYGL, CRTAP, LBR, HELLS, ITPR1, RETREG3, HPD, MRPL30, PPP4R1, GEMIN5, SYNJ2BP, PLAUR, AK3, LYAR, SWAP70, UQCC1, PDIA6, SUMF1, RPL28, POLE4, ATP5PD, NANS, RPL8, G6PD, SEC16A, OXCT1, TIA1, HMGB3, UBR7, ATE1, PTDSS1, RPL27A, DYNC1H1, ALKBH5, XRN2, YIPF6, CSDE1, KIF11, SMARCC2, LRRC47, STX6, FBLL1, PSMD12, PLA2G4A, ERCC2, SNTB2, RPRD1B, EMC2, DCAF7, RBM4, C8B, ERCC3, AP3B1, DPY30, MSI2, MT2A, PLBD2, WBP2, MRPS22, OSBP2, OGDHL, SPAG7, PTPMT1, CAMK1D, RBM8A, GNS, ATP6V1E1, NRBP1, ACAT1, SLC39A14, TAF10, SUB1, GAPVD1, CDYL, PCK2, ARPC4, SART3, VPS36, GSTP1, ANP32B, USP14, INTS13, KPNA3, NAA35, DNAJC10, NDUFS3, WDR6, COX6B1, NUP88, AIP, TSR1, NARS1, FMNL1, PTPRS, RPL26, ITGA5, ZPR1, RPL36, RPS18, GCDH, ISY1, TMEM109, PSMA3, ENG, NR3C1, PMPCB, HINT2, OTUD7B, IDH3A, SULT1A4, ATF7, SLC31A1, SMARCA2, URB1, OCIAD1, INPP1, INTS10, EMC3, GALM, ALDOC, RTN4, IKBKB, RNF126, PODXL, CPSF4, UBE3A, CHMP4A, ACTG1, DDB1, RPSA, EIF3A, USP16, CKAP4, YARS2, P4HA1, NCOA7, SRSF3, CSNK2A2, DLG1, LIMS1, UBE2I, DCP1A, UBE4B, AFG3L2, POLR2E, UTP4, HSPA1L, CTNND1, MACF1, DDB2, PSMA4, JPT1, MATR3, EEIG2, GTF2E1, STMN2, LACTB2, DDX47, PPP2R5E, METAP1, DNAJC12, MPRIP, SPAST, GPD2, DDX50, UNC13D, SNX27, SERPINB5, ILF2, MRPL55, MAP7, STX7, MRPL11, ALDH3B1, EIF2S3B, GSTZ1, CAMSAP1, TNPO2, LY6K, TGFBI, PGLS, ICMT, SHC1, CCDC51, RCC1, PPP2R1A, TFRC, CDIPT, PLRG1, UBE2K, SORD, PCMT1, PTPRJ, ADA, MED24, GMDS, DHPS, RANGAP1, C1QBP, CCNK, RAB7A, UBR1, RRP1, CLPP, ANXA1, CTSZ, GMPS, TARBP2, MAU2, PPP1R9B, TIMM44, SETD3, ISOC1, MRPS16, ZNF207, MOCS3, FKBP9, PSPH, SON, RER1, HCCS, SLC1A5, PSMC2, NOLC1, HGH1, AKR7A2, RPS5, BMS1, ALDH9A1, SPR, AKR1C2, ERI1, TUBB3, GOSR1, MGST3, PPP3CB, DPM1, ABCB10, RNASEH2A, MORF4L1, ABCE1, DTYMK, YWHAG, VAPA, MGMT, CDC73, HAUS4, EDC3, WDR1, GLRX5, AHCYL1, NAP1L1, PPP4R2, TOP1MT, POLD1, SARNP, DNAJC2, CCT6B, CASP2, NDUFAF1, RELA, ATP5F1D, ASH2L, CBX5, SSBP1, SQSTM1, SUCLG1, MYO1G, RNF20, TIMCC, CFAP298, PPWD1, LASP1, SKIC3, TMEM165, DYNLRB1, GALE, FARSB, FOLR1, MAGED2, CHD3, CHERP, NDUFA10, PPP2R1B, CTH, RIOK1, RBM42, ZNF512, CHCHD4, TGM2, MOGS, BRD4, PAPSS1, CLPX, HNRNPH2, PDCD11, AGA, BCS1L, EIF4G3, SLIRP, CAPN7, HMGN1, COA6, TWF1, NUCB2, WDR44, FERMT2, STUB1, COPE, NIT1, YAF2, RPN2, WDR12, DDX1, MCAM, DDX18, FAHD1, NOC3L, RBBP6, KDSR, TYMS, FUBP3, ACIN1, SAE1, COMT, TSLIG2, USP11, ELOB, GET3, TIMM9, CACUL1, RIOX2, METAP2, TUBA4A, ARHGEF7, ARL6IP4, CRYZL1, GNA11, DARS2, CTBP2, TPR, MT-ATP8, ETF1, YBX3, UBE3C, EMC7, CSPG4, GDA, SRSF11, AAAS, NUP93, CHID1, MRPL50, NDUFB11, NUP42, BIRC6, KNOP1, PPA1, TRA2A, PPOX, SCYL1, GORASP2, NEDD1, SLC38A1, POFUT1, INTS14, PC, KLC1, MED16, RARS2, SQOR, SEC24C, UBL4A, RFC3, EFTUD2, SRP72, COMMD8, ZC3HC1, NAA40, GPI, NAPG, LXN, LDLR, CD2AP, LSM3, PM20D2, DPP9, ADAR, RPL18, FLAD1, RMDN1, TBL2, PABPC3, CCT5, XXYLT1, PPM1F, MTMR9, PDCD10, SRRM1, TIGAR, PRDX4, HSD17B11, TPT1, JUP, SAAL1
Column: 216_2021_3692_MOESM2_ESM.xlsx-ttest_FDR5_S0_2-Gene_names
Caption: of 1.8. Histograms of intensities of quantified proteins are shown in Supplementary Information Figure **S2**  (XLSX 444 kb)

Paper: PMC8626398
